Paper: PMC11599252
Gene lists read by software from the paper's tables and supplementary files (Rummagene). Names were converted to human gene symbols, whatever the organism studied; row order is not kept.

Column: Table3.xlsx-Sheet1-Supplementary_table_3_The_neutrophil_extracellular_traps-related_genelist
Genes (55): AKT1, AKT2, ALPL, ATG7, BST1, CD93, CEACAM3, CLEC6A, CPPED1, CREB5, CRISPLD2, CSF3, CSF3R, CTSF, CTSG, CXCR1, CXCR2, CYBB, CYP4F3, DNASE1, DYSF, ELANE, ENTPD4, F3, FCAR, FCGR3B, FPR1, FPR2, G0S2, HMGB1, HPSE, IL1B, IL6, IRAK4, ITGAM, ITGB2, KCNJ15, KCNN3, LILRB2, MAPK1, MAPK3, MGAM, MME, MMP9, MPO, NCF1, NCF2, PADI4, PDE4B, S100A12, SIGLEC5, SLC22A4, SLC25A37, TECPR2, TNFRSF10C
